Paper: PMC9578976
Source: Rummagene, which extracts columns of genes from supplementary tables. Genes are given as human symbols even where the study used another organism, and not in the table's order.

Column: main.nxml--Target
Caption: UBE2AUBE2BUBE2CUBE2D3UBE2E1UBE2FUBE2G1UBE2R1UBE2Z
Genes (10): UBE2D3 UBE2A UBE2F UBE2G1 CDC34 UBE2C UBE2B UBE2E1 RNF20 UBE2Z

Column: main.nxml--Tat
Caption: UBE2AUBE2BUBE2CUBE2D3UBE2E1UBE2FUBE2G1UBE2R1UBE2Z
Genes (9): UBE2A UBE2F UBE2Z UBE2C UBE2G1 UBE2E1 UBE2B UBE2D3 CDC34
